Paper: PMC13562241
Gene lists read by software from the paper's tables and supplementary files (Rummagene). Names were converted to human gene symbols, whatever the organism studied; row order is not kept.

Column: Table3.xlsx-ST3_string_interactions_short-node1
Genes (333): DPP9 DMAC2L ABRAXAS1 RELN BLVRB CDC25A POLI PPFIA3 PSMD2 CTCF ATIC TUBA1B PTPRD MAP1LC3B KCNAB3 MPHOSPH9 LILRB2 IQGAP1 CD81 EARS2 LRRC4B ITPKB DOCK3 SNRPD1 ETFB CKS1B DNPH1 RPL36AL ENTPD4 DDX42 RAB4A USP43 KLK8 RPL22 ADH1B CYTH1 PIK3C2B PRDX1 AAGAB SPAG1 PTPRS ABCE1 RNF214 CHCHD10 MRPL34 FLNC GFPT2 OAZ1 PLCB3 GTPBP8 PTPRF EEF1B2 SLC16A3 POLB RPLP2 LSM4 FOXK2 ABCC5 RALA CHTOP EFCAB3 PLAUR IL18BP CBLL1 SRP14 DNTTIP2 PPFIA1 CRYL1 CAP1 CDK5RAP1 PLAG1 GRB10 MFSD2A DNAH1 TUBA1C TALDO1 PIP5K1C NTRK3 POTEF SIAH1 RBBP4 HMGA2 NR1D1 MAP3K21 SNRPC RRM1 CA12 ADRA1B NPHP1 GTF2I RPL36 GRWD1 COX4I1 UTP3 DLGAP4 ASIP GPC4 PSTK FTL SCAP PFN1 GPNMB DMAC1 IGF2BP1 RPP25 PLCD1 PTGER3 AKTIP CETN2 CCDC124 DHX38 DNAJA4 SREBF2 ACP5 IRAK1 CIRBP ATP2B1 RFC5 DCAF17 H2AC12 LGMN NUDT21 ACAT2 ACTR1A MRPS18A CEACAM5 CHMP2A BDNF PDLIM5 CFL2 FAM120A SOAT1 SLITRK1 TUBA1A PPFIBP1 MNMIP1 CRAT HLA-DQA1 IL1RN CEP63 ABCB10 MTA1 ENO1 AQP1 PSMB5 AFF4 AMN1 LAPTM4B PRG4 BMPR1B PSME1 UBR1 KIF1C ATG16L2 PPARD CYBA CDS2 EPS8 PIK3R4 AK2 AP4B1 ABHD12B LARS2 NDUFB9 HMGN2 HADHA ADRA1A DDRGK1 HACD3 KCNMA1 PTK2B SERPINB2 CIB1 CAPNS1 CD2BP2 CMBL ISG20L2 PTOV1 IL1RAPL2 PIGU RPS13 TPI1 CTSS EZR ATP6V0D1 NOP10 MTCH2 DHX57 ALDH2 PSMA2 ROBO2 BCL9 P2RY2 ITGB2 GGACT KIAA2012 H2AC16 PPL GSR ARHGEF40 FAM227B CD109 TFB2M TRAF3 ANK2 SDF2L1 LYRM1 IER5 FKBP1B IL1RAPL1 CPSF3 SEC22B MRPL30 RPL37 EIF3I ATP6V1A TRMT6 CDC42BPB MUCL1 BAP1 PIGS TLR2 MBTPS1 CSTB PRKAG2 SLC43A3 ACP6 DCTN1 PPFIA2 TIPARP RPL28 OPHN1 GPS2 NEU1 SLC25A6 FAM50A IRF2BP2 TSLIG3A RSPH9 MEPCE KIF20B HEY2 ARHGEF26 PSMB3 IL18RAP ANGPT1 ADGRE5 RREB1 RPS24 MAN1B1 SF3B4 COG3 NOL6 PLEKHM1 ALDH3B2 GABRB3 ADAR F5 KIAA1328 KCND2 RAC2 POLR2I SART3 SNAPC4 GNG12 MED15 AKAP6 CYP20A1 APAF1 FPR3 APH1B CLSTN2 RAI2 SEPTIN9 SLC12A3 VAPA CYP39A1 MRPS2 RABEP1 CAGE1 NCEH1 ACLY PSKH1 SKP1 MIS18A RPS9 GRID2 NAA25 ADCY4 MECOM RPL10 NOL9 RNF144A YWHAE GALNT2 IL1RAP DCAF16 HS3ST2 DCAF11 TERF2 VIM DGKE PPFIA4 FICD MRPS22 DNM1 RSAD2 ABLIM3 RCN2 DMD GNA13 FKBP1C CDK16 DHCR7 PPFIBP2 MVB12B DLGAP2 ACTB LARP1 TGM2 KCTD12 MRPL38 DCAF1 MAP1B ATP2B2 NMRK1 USP25 IDE RPL21 OSBPL3 MED13L EIF3C PDCD11

Column: Table3.xlsx-ST3_string_interactions_short-node2
Genes (320): SH3BGRL3 DTNA ISG20L2 DGKE PIP5K1C POLR2I TUBA1A GSAP XPNPEP3 TPI1 DCTN1 FTL SF3B4 BDNF GGNBP2 DNAH12 MRPS18A PPFIA1 CDC25A RASSF2 RABEP2 FKBP1B BCL9 RPL37 PPFIBP2 IL1RAPL1 IRAK1 RNF144A OLFML1 NR1D1 BLVRB GRWD1 LRRC4B MAN1C1 ZFP36 DMD ABCE1 METTL23 NEU1 UBR1 SLC12A3 SIAH1 PEX7 ZNF493 PIK3C2B PSME1 EPHB2 TLR2 COG3 TUBGCP2 TRIM21 MED13L PHLDA3 EIF3C TALDO1 SCAP PIGU ACTB UQCRH CD81 RPS9 PLAG1 UXT RGS4 EEF1B2 CAPNS1 ATIC RABEP1 URB1 MBTPS1 VAPA GALNT2 HLCS GABRB3 IL18RAP DNM1 PLAUR FAM227B ABHD2 TRAF3 PSMA2 TRIB3 DHCR7 STC2 SLC29A3 RELN HS3ST2 NENF SERPINB2 GSR MTCH2 TGM2 RPL36 IGF2BP1 NDUFB9 DDX42 CRYL1 ALDH2 SOAT1 SLITRK6 SHTN1 STRADA GNG12 CDK16 SLC9A6 PTPRS YTHDC2 MEX3A IQGAP1 LARS2 MRPL38 RSPH9 PEA15 GTPBP2 RSAD2 RALA OAZ1 FKBP1C DHX57 SLITRK5 ANK2 NAA25 PPARD LGMN VANGL2 GFPT2 RREB1 PDCD11 ATP6V1A TUBA1C HPS3 DCAF17 OPHN1 HMGA2 PCMTD2 CETN2 CEACAM5 POTEI PLCD1 PRCP PPL CFL2 DCAF11 PSMB3 PLCB3 YWHAH RPL28 BAP1 MAP1LC3B MUCL1 ST6GALNAC3 THYN1 PSKH1 ENTPD4 TTBK2 APAF1 TRMT6 TTLL11 RPL21 POLB NHSL2 PRDX1 PSMB5 RBBP4 MTX2 CRAT TOX4 H2AC12 TSLIG3A SLC25A6 LILRB4 EPS8 IL1RAPL2 PPFIA4 SREBF2 TMEM126B PFN1 BMPR1B STX17 IL1RN SNAPC4 RPS13 DCAF16 FAM169A ZNF202 RNF103-CHMP3 ADRA1B USP43 RFC5 LILRB2 NOL9 DOCK3 IL1RAP SRP14 IDE HADHA ATP2B2 PDLIM5 SLITRK3 PAX8 ENO1 RPL36AL MVB12B MT1E ACLY SLC16A3 PLEKHM2 DHX38 MEPCE VEGFB PTGER3 TERF2 PPFIA2 PPFIBP1 PIK3R4 KIAA2012 SEC22B MAP1B VIM CTSS PSMD2 LYZ TUBA1B TECR MRPL30 POTEF DLGAP4 WNK4 SPAG1 SLC2A9 PIGS ANGPT1 SHISA4 PDE1A NXPH1 PRKAG2 NOL6 CPSF3 UTP3 SRP72 CYP39A1 EZR XRCC5 TCEA3 KCND2 DBI MAD1L1 NTRK3 FOXK2 NPHP1 MITF NUDT21 CYBA EIF3I TPM2 YWHAE KIF20B KCNMA1 HMGN2 ALDH3B2 MRPL34 MRPS2 SART3 GPNMB HLA-DQA1 CCDC124 RPLP2 PLEKHM1 TXNRD3 CKS1B PPFIA3 RPL22 LSM4 MED15 SNRPC AQP1 RPP25 RRM1 SEPTIN9 FLNC FAM50A USP42 RAC2 SLITRK2 COX4I1 LARP1 TFB2M PTPRF PTPRD ITPKB TADA1 ACTR1A DMAC2L TXLNA CTCF H2AC16 SNRPD1 USP25 MTA1 MRPS22 KIF1C ACP6 SET MNMIP1 RPS24 ITGB2 SLITRK1 CAP1 GNA13 RCN2 SKP1 PAOX RPL10 ATP2B1 SLITRK4 ETFB PTK2B MECOM SRSF2 ORAI3

Column: Table1.xlsx-DE_genes_FDR005_lfc05-Unnamed_0
Genes (514): DNPH1 IER5 MPHOSPH9 SHISA4 URB1 GRID2 CA12 MIS18A SRSF2 POTEI RABEP1 ENTPD4 TTLL11 FAM169A ATP9B RNF34 PRCP RALA MAP1LC3B NR1D1 PSMB3 CAP1 MRPL34 NENF ACP5 OPHN1 MITF KRTCAP2 ZCCHC14 THYN1 INAFM2 PRRC1 GNA13 LSM4 GGACT FAIM ANK2 DNTTIP2 GPNMB GTPBP2 IGF2BP1 NTRK3 ABCB10 MAD1L1 PIGS NXPH1 CHTOP DCAF16 PSTK STX17 DMAC2L CBLL1 COX4I1 ZRANB2 C9orf152 CDK16 MNMIP1 AMN1 MRPS22 BLVRB TNRC18 SEPTIN9 FLNC ITPKB DBI PIK3C2B MEIS3 H2AC12 ARHGEF40 SRP72 ZNF624 SERPINB2 SLC25A6 MTCH2 PRG4 KLHL17 GGNBP2 POLB EGFL6 CKS1B MRPS18A DISP1 PTK2B BDNF ZNF493 PTGER3 EPHB2 RFC5 ROBO2 TTPAL KIF1C XKR9 MTURN CMTM8 MTX2 RSPH9 PSKH1 TMEM126B ZBED11 IRAK1 HACD3 MBTPS1 DNAJA4 FAM120A LRATD1 NOP10 DDRGK1 AK2 PLCD1 DMAC1 IPO11 EFCAB3 NAA25 PLAUR PALS2 NPHP1 AMZ2 EBF3 ZSCAN31 L3MBTL1 ARHGAP18 LYZ GTPBP8 ADAMTS6 NUDT21 ACTR1A MRPS2 DCAF17 ASIP SLC16A3 ZXDB TUBA1A SRPX CSTB PFN1 SNRPC ABCE1 CRYL1 PRKAG2 ZNF202 NOL6 AP4B1 ALDH2 RSAD2 STC2 RRM1 DCTN1 HMGN2 HLCS KCNMA1 COX20 SRP14 ADH1B MT1E ZNF385B RASSF2 EIF3I TGM2 GTF2I ADAM23 MECOM TMEM200B SLCO5A1 LAPTM4B GRB10 ACAT2 SDF2L1 ADGRG7 ATP2B2 TRNP1 TCAF1 SYNDIG1 SLC43A3 PDCD11 DNAH12 LARP1 AKTIP XPNPEP3 TMEM94 VANGL2 F5 ALDH3B2 YWHAE PLEKHM1 ENO1 SOAT1 USP42 DPP9 ANGPT1 ST6GALNAC3 VAPA CAGE1 FKBP1C DGKE MRPL38 STPG2 KIF20B MUCL1 PCMTD2 TMEM26 MTA1 CDS2 CTTNBP2NL ZNF75D CFL2 GABRB3 GSR TLR2 MEX3A OLFML1 ADRA1A ZNF480 GSAP CERS2 GNG12 PLAG1 CPSF3 TPI1 CDC42BPB ACP6 KCNAB3 TADA1 KIAA2012 SEC22B POLI RPS9 ZYG11B HCFC1R1 ZNF681 PSMA2 USP43 HEMK1 HMGA2 MAP1B EPS8 HLA-DQA1 PIP5K1C GPC4 MPLKIP RNF144A ATIC NCEH1 DHCR7 PPARD ELF4 RNF103-CHMP3 NPL TCEA3 EEF1B2 TIPARP TXNDC17 GRWD1 ABLIM3 HPS3 EPDR1 CIB1 TEX36 TJAP1 ORAI3 TPM2 ZNF135 DNM1 RELN LDOC1 SHTN1 TFB2M DLGAP4 ABRAXAS1 SMIM14 USP25 GPS2 RPL37 ATP2B1 DDX42 ZNF613 COG3 PIK3R4 CHCHD10 SET DTNA DLGAP2 PTOV1 PEX7 APAF1 VIM CIRBP RAB4A ABHD12B CDC25A ZNF440 SART3 POLR2I TRIB3 RGS4 ADAR NOL9 UBR1 CDIN1 LRRC41 TUBA1B TSLIG3A PALD1 XRCC5 RPS6KA5 C2orf81 CD81 NMRK1 MIS12 SKP1 AFF4 IL18BP SH3BGRL3 CEACAM5 METTL23 FICD TOX4 RBBP4 H2AC16 SCARF2 KLK8 NUCKS1 PLAC9 SLC29A3 YWHAH POTEM RPL36 PDLIM5 RPP25 LYRM1 CHMP2A DACH1 ZNF34 CYBA CD109 DOCK3 WNK4 GALNT2 OAZ1 FAM120AOS HEY2 P2RY2 SLC61A1 DNAH1 TERF2 PSMD2 GPR75-ASB3 PRMT2IP ZNF589 RPLP2 RPS24 RAC2 PLEKHB2 TRAF3 CLSTN2 SCAP CETN2 PLCB3 CCDC124 DHX38 RABEP2 EIF3C CRTAC1 TRMT6 PLEKHM2 CYP39A1 NEU1 RPL36AL SNRPD1 MPHOSPH8 UQCRH ZFP36 TUBA1C RADIL PHLDA3 ITGBL1 RCN2 MVB12B CDK5RAP1 TSEN15 TALDO1 EARS2 RPL10 SLC9A6 SREBF2 GFPT2 ACTB APH1B NPNT ATP6V0D1 LARS2 MAEA BCL9 RAI2 VEGFB C1orf105 PPL NCKAP5 CRAT BMPR1B CMBL KIAA1328 MEPCE POTEF FAM227B MAN1B1 AQP1 PIGU IDE FKBP1B SLC39A3 SLC12A3 RASIP1 ZNF672 SIAH1 HMCN1 CAPNS1 MED15 DCAF1 RPS13 MAMDC2 MED13L OSBPL3 UXT LGMN AAGAB PDE1A KLF17 DCAF11 RNF214 IQCH ARHGEF26 CEP170B MRPL30 SMAGP RPL28 HADHA BAP1 LOC730098 ATP6V1A MAN1C1 ETFB FPR3 DHX57 KCND2 TXNRD3 TRIM21 MAP3K21 CEP63 ALKBH7 PPFIA2 KLHL24 FAHD2A STRADA CTSS ACLY IQGAP1 ADRA1B ZNF224 PAX8 QDPR SMCO4 RPL21 IL1RN TXLNA FAM81A LOC102723553 SNAPC4 CABLES2 PSMB5 ABHD2 SF3B4 IL1RAP ITGB2 TECR CYP20A1 PAOX TMEM9B PEA15 MFSD2A DMD EZR RREB1 FTL UTP3 ATG16L2 TTBK2 CD2BP2 PTPRR LOC124905050 ADCY4 NHSL2 ISG20L2 AKAP6 CYTH1 SPAG1 RPL22 NDUFB9 CTCF FAM50A TUBGCP2 KCTD12 IL18RAP ARLN HS3ST2 FOXK2 ADGRE5 IRF2BP2 SLC2A9 ABCC5 YTHDC2 PSME1 PRDX1 TPRA1 ANKMY1
